Paper: PMC13356744 (part 2 of 2)
Source: Rummagene, which extracts columns of genes from supplementary tables. Genes are given as human symbols even where the study used another organism, and not in the table's order.

Column: mmc2.xlsx-Table_S5-Unnamed_6
Genes (597): RABGAP1L, ADH6, SLC7A10, ETNPPL, BRD10, MARVELD1, SWAP70, ARHGAP45, TBL1XR1, MTG2, PDE6D, TENT5C, AGPS, MRPL36, ABCA2, FRMD4B, LHPP, WSCD1, CCDC88C, TBC1D1, MMP28, CCNB1, MRAS, SFPQ, ADSL, KLF11, DSEL, HYI, SPTSSA, TIMELESS, CTSC, CLIC5, ALPK3, TMPRSS15, HHLA2, KMT2A, TMEM144, PTP4A3, SLC22A23, KPNA2, DENND1B, FAM234B, USP2, BZW1, EEA1, RBBP8, COL9A1, PTBP3, SLC75A1, GORASP1, HORMAD2, SH3BGRL3, UBE2R2, ARHGEF1, INPP5F, DGKD, TRIQK, ATP6V1H, PRDX4, TIMCC, LGALS8, CCN5, HP1BP3, POF1B, AURKA, MAOA, SMARCD2, PRDM4, TNFRSF18, SMAD7, TMTC2, ADAMTS10, YAE1, TSPAN2, ESD, UNC13B, SYNE2, SLC9A2, XBP1, RNF34, MBNL2, KLHDC1, XRCC6, PTK2, FANCA, PGD, POGLUT3, CAAP1, CHD5, RALY, LRTM2, TP53INP1, DAGLA, ACBD5, CHD4, EEIG2, DDHD1, NUP153, DNAJC10, SORL1, ST6GALNAC6, ETV7, PRKD1, AATF, CUL1, IDH3B, ARHGAP36, ATG10, ZFYVE28, NCOA3, SUPT20H, RFC4, HDGFL3, FYN, GATAD2B, TRPV2, BZW2, OSBPL8, ARSB, TMBIM6, GLDC, MAP7D1, HMGB2, COMMD1, MDGA1, BNIP1, MRPS28, GTF2A2, SPTY2D1, TMEM165, INTS10, MKI67, TUBD1, CIAO2B, ALDH7A1, SLC25A26, NRROS, CSF1, MEF2D, CNKSR3, OTUD1, TMEM119, NECAB3, ABCD3, TRIM32, SLC18B1, ELK3, DCLK2, JMJD4, MAPDA, FADS1, SLC6A18, PTX3, UBASH3B, RARS1, SUPT3H, HSPB7, SLC38A2, CSPG4, SMS, WDR26, UQCC6, GALNT1, FOXK2, PISD, RGS1, RYR1, IGSF5, GPR39, RAB30, GMDS, FKBP9, REPS2, MAP3K15, MARVELD3, PCMTD2, SEC31A, SRGAP2, ALDH3B2, TENT4B, KANSL1L, MAN2C1, THAP8, BATF, HTR4, GNAL, MTPN, MRTFB, ERCC6, C2CD4A, HCK, CCDC14, VAV2, GNPTAB, PTPRM, GNAI1, RARRES1, SEC14L2, CACNA1C, RNASEK, SH3RF3, C6orf89, ZNF618, STON1, ANK3, IL22RA2, CASP2, RWDD3, BORCS5, NUDT1, HDAC10, ITPR1, SSR1, IFNLR1, SLC25A15, JADE3, CUX1, AHI1, BMF, TRAPPC9, EML4, IBA57, MED24, CDC6, FARP1, SCPEP1, TRAK1, TSPAN8, MPZL1, EHBP1, TNRC6B, LRP1, MAGOH, SEC16A, UBB, COL9A3, DCTN1, SLC1A1, BANP, LBR, CD40LG, GPR21, RRP36, STXBP5, DERA, SHISA2, BMP6, RALA, GNL3, RAI2, ZHX2, NUDT4, BCOR, CIDEA, DUT, GALNT11, NRG4, KCNMB1, TOP1MT, OSBPL1A, RMND5A, KIF18B, PIAS3, MPG, DAB2IP, GUCY2C, ACSL4, SERPINB1, COX6C, SCRIB, POFUT4, WASF1, CCR7, KRTCAP3, INTS9, BEND6, AKAP1, ESYT2, SNTA1, STK17A, TESK1, GTF2B, GADL1, DGKZ, SMARCA1, HACL2, TTC39B, CHST3, PTPN6, LOC102724197, CENPU, JAM2, MAP4K1, MYLK, PDGFRB, GSN, SYBU, OSTF1, PKHD1, GMPR2, OLA1, PDZRN3, CARMIL1, LONRF2, HINT2, MGMT, PARD3B, MGLL, CDCA7L, TNRC6C, NUP133, CD274, UBA3, HMGN5, ADH1C, PTCHD3, DNAJC19, CSRNP2, LY6E, ITGA2B, TSPAN4, ASAP1, MAP3K3, HGH1, TENM3, SSH2, LMBRD1, FGFRL1, AOPEP, PMPCB, WFS1, SPATA7, KDM4B, NUMA1, KCNA3, CHGA, DAPK2, DFFA, BAG3, DUSP3, RUNX3, MB21D2, SSPN, DUSP7, AKR1E2, FNDC3A, CRIPT, DNASE2B, DAB1, TGFB3, SLC4A7, AKR1D1, BBS10, ZNF292, TEX10, OLFML2B, FAM91A1, DDX52, DBN1, CDK7, PIK3C2A, CHIC2, TVP23B, MTHFS, GYG2, RASA3, SERPINH1, MPHOSPH6, TTC39C, GCNT3, C11orf24, RAB40C, REXO5, ARHGEF28, BAZ2A, PPP1R16B, TP53BP2, TBCEL, PLCB4, ACER3, GPR132, RASAL2, KCNJ15, OSTM1, SNX20, SGMS1, ACSL3, BTK, SLC44A1, TBL1X, ALKBH3, CNOT8, DOCK4, MITF, LIMD2, ATG5, FER1L6, SPTBN2, RCL1, MAP10, CAPN5, ACVR2A, LSM11, MAB21L2, NOL7, FEZ2, ARID1B, MTSS1, NR3C1, FRMPD2, SGF29, IRX6, ARHGAP6, PANK3, PPP1R1A, AKR1B1, SLC24A3, PRCC, UBE2L3, RRM2, EXOC3L4, ACSM5, RIF1, ITPRID2, PDK2, ORC6, ALKBH8, NUP35, SEC22B, CDH17, CNDP1, SKOR1, PTER, POLR1D, PRPH, VPS13D, HOPX, RRAGD, CCN1, TMPRSS2, CCND2, IFT27, SBF1, RPS16, NKIRAS1, SDHAF3, PHYKPL, CENPA, RECQL4, FECH, AQP7, PIK3CB, MLF1, CDAN1, SPDL1, DPYS, ITPKA, SEMA6A, KL, PREX1, LRFN5, LYRM1, LNX1, NDFIP2, NMRK2, ABCF3, DYRK2, SIN3B, IGSF3, SLC1A7, PSEN1, TMEM266, LHFPL2, CD38, CCDC85C, SMYD1, MAIP1, PUS7L, CYFIP2, C2CD3, GPR65, GRHPR, ARMC9, EFCC1, RBM3, ACOT12, DCBLD2, XKR8, FH, SAAL1, MYBBP1A, WWOX, SEC23IP, NCAM1, ARHGEF16, SYF2, ELOVL5, RSU1, FRMD7, LSAMP, ACTN1, VPS13C, MDM4, GSTK1, RIOX2, BUD13, PPP2R2D, FREM1, RASAL1, TMEM67, APRT, TARP, KIF5B, CENPV, NRBP1, HNRNPA3, ABHD12, TFAM, ERGIC2, YEATS2, STN1, MSMB, SNX32, UTP18, ASXL2, VCPKMT, XCL1, IL17RA, OSBPL2, MEMO1, ZBTB25, IAH1, UNC13D, P3H4, RHOG, USP40, SCG2, PPP2R5C, CHMP2B, EEPD1, KCNAB2, SERGEF, SLC19A2, SHANK3, ARFGAP3, CFI, RNASET2, SPRY2, UBAC2, CAMK2B, FAM135A, QTGAL, NAV3, CTSH, DOCK8, MAML1, PANX1, PIEZO1, AADAC, BBS4, MRPL19, SLC30A6, TTYH3, CD247, GBF1, RGMA, HARBI1, FAM20A, PPP1R2, TXNDC12, FBXL18, TAP1, CD44, FOXM1, PHF20, TTC9, MCTP2, C4orf33, PLEKHS1, TSPAN5, CYB5R2, SLC25A10, ASAH2, GALC, ANKRD10, MMP1, CDK18, ATP2B1, DEPTOR, TM6SF1, NEIL2, SRSF7, RMI2, NOP58, SLC28A2, SLC44A5, APELA

Column: mmc2.xlsx-Table_S6-Unnamed_7
Genes (1064): TANGO2, TMEM259, ST8SIA4, LRP3, SRD5A1, ARHGEF1, SMARCC1, CUL1, GMPPB, NCOR2, HKDC1, PPP2R2A, DLG5, C1D, MXRA7, EEIG1, GRK4, NR0B2, DISP1, NR2C2AP, TIMM10B, AGPAT3, HELLS, NUP54, ITPR1, ASAP2, ETFDH, RNF150, CSF2RA, MIEF1, BEND3, TTC7A, ACVR2A, MTMR1, TKTL1, EIF3F, CUBN, ABHD6, ECEL1, PITPNB, PLCG1, MCRIP2, AXL, MAPDA, AKR1B1, ETV5, ZNF704, SEC23IP, TCF20, ZP3, HABP4, GNG12, WDR44, IGSF3, FOXP4, CEP250, OSBPL5, ITPA, PDSS2, RAB6A, PCSK5, USP8, TEX12, SLC35G1, GPC1, STEAP3, WWC1, ZFP36L2, DACT1, FGFRL1, TGFB2, ACSL1, TULP4, F9, AKR7L, DKK3, ST3GAL3, EDF1, CBX4, SLC5A11, RBBP5, P4HA1, ALG14, COMMD4, RFTN1, RASSF2, RPLP1, PDZD8, KCNE2, CHST3, C5orf34, TWSG1, ARID2, EI24, TASOR, UBAC2, MDH1, GALNT18, FAM234A, ZNRF2, TMX3, NT5C3A, MYNN, FTH1, IL20RA, CA2, DNAJB6, KIF1B, TMSB4X, CCNB3, SOX8, AMOTL1, GALNT12, AVPR1A, SMS, GNG10, PKDCC, SIRAL1, LMBRD1, RP9, CDK18, PIK3R2, RAB9A, CORO2A, IPO11, EXOC6, DUSP6, SLC7A9, RASSF1, LHFPL4, SLC6A6, CCDC88C, LPAR5, SLA2, PLS3, TSKU, GPD2, SLC35G2, CCR9, FANCF, SS18L2, MYO16, YBX3, IRS1, CCNB1, ENPP7, PRKCE, MAP4, DGKZ, CEP170B, SUCLG2, DCLK2, DBF4, SLC34A2, TNFSF15, ZDHHC17, FRMD5, MYO5A, EGR2, POFUT4, RNF43, CTSO, NR2F6, IL1R2, TBXT, INPP1, BIRC5, HSD17B11, TMED8, CCNG1, TRIM45, KCNK17, KRT7, PISD, KCNK16, EPHX2, SYK, CLSTN3, RAPGEFL1, RGCC, GINS2, HORMAD1, TTC3, DIP2A, CCSER2, PCYOX1L, SLC5A1, COL4A4, TRAPPC9, MYCN, DNAJC2, SIKE1, GCH1, HEPH, FERMT2, MESD, SLC43A2, UPK1B, SMARCA5, PIAS2, FGL2, GTF3A, KLF15, LRRC66, KCNK3, SLC1A4, FMOD, IPO7, SKP1, COL12A1, ALPI, GOLPH3, ALDH8A1, PCDH1, MASTL, MMADHC, CCDC167, CLMN, ACE2, ADA, BOK, TENT5A, TMEM51, PDCD4, CCDC85A, ANKS4B, BRCA2, MFN2, SPATA4, CD59, AIFM3, SLC67A1, RAB40B, CHL1, RHOF, GNAL, SOS2, HJURP, H6PD, PHF20, USP44, NHSL1, TSPAN4, ABCA1, MYO1D, FLCN, ORC6, MTMR12, ZNF207, LHFPL1, MBP, PTPN1, ARL4C, MARCHF5, ETNK2, NASP, TRIP11, LCA5L, RPL30, LGR4, ERGIC1, CHFR, SPC25, MMP1, MALT1, PCIF1, TNFRSF21, APOO, MDK, SNRK, AGAP1, THADA, ZDHHC13, SPINT1, PRKCB, PPP2CA, ACTN1, HERC1, SMARCA1, CMKLR2, CSRP1, PAQR3, STRA8, P2RX4, IFT54, TNFRSF4, BST1, LRRC59, SLC23A2, ZC3H15, DDX11, KL, NDUFB4, NRIP1, UPP1, NRP1, ARHGEF6, GJA8, ADAMTS18, RD3, SRGAP3, IYD, CHN2, CD36, CCDC171, RNF26, UGP2, LRRN1, ABCB5, ACAP3, IPO8, GPKOW, LSG1, BBOX1, SDC4, BMP3, ORAI1, PYGB, DNAAF9, SLC5A3, BMF, GIMAP1-GIMAP5, ARHGEF3, DAB2, ASPA, AP2M1, USP54, GPI, TBC1D1, GOLM2, RNH1, SNRPB2, REL, GNAO1, GDPD4, FZD4, RPL34, ITGB1BP1, AMN, GIP, MCM6, SLC25A3, CTH, CDH17, GPR162, SLC25A32, TMEM98, STS, EGLN3, TDRKH, BRWD1, WSB1, B4GALT4, IVNS1ABP, CYP51A1, ARL4A, NECTIN1, MYOF, FBXL5, LGMN, CDC42BPA, ANXA2, PRDM1, SRCIN1, C11orf24, SMU1, DUSP8, ITGB6, SYNCRIP, CYCS, TMEM37, CD151, ATP2B1, GPRIN3, LMNB1, SNTA1, SLC13A1, TNS3, DAW1, CNDP2, IGF2, FAM133B, EDEM3, TTC1, PEDS1, JAK1, SPATS2L, ICMT, FAM135A, RAB11FIP3, HSPBAP1, NFYB, CALB1, CETN2, MVB12A, FGF19, TAF3, MED13, XKR5, FGFR3, RIPK3, PGM2, SGK3, AKR1D1, ERP29, PKP2, TNFSF11, SRGAP1, NAPEPLD, SMC4, GPR160, NPC2, NPC1, PRAG1, SLC46A1, INPP5B, PHLPP2, RHOA, PLEKHF2, CLPX, FAM222B, DPP4, ELF1, PKN2, RPAP2, LIMD1, POC1A, AGPAT4, HPGD, MOGAT2, CMAS, EPHA4, TUBB2B, SYT8, PM20D2, IPMK, TCF7L2, PHF10, RRM2, R3HDM1, GATAD2B, RIPOR2, CAVIN3, CDC20, PDXK, SLC2A1, ATP7B, SESN2, LRRC19, RIN2, N4BP2L1, DSEL, NEDD1, FRMD4B, PPARGC1A, MYH10, UPF1, MATN2, NSMAF, EIF6, ADAM10, ENPP1, LRFN5, PTTG2, GFI1, RADIL, SLC35A3, SEPTIN9, PLPP3, NDFIP2, MRPL33, PNPLA8, MAPK12, FBXO11, IMPACT, SI, USP47, PM20D1, MDFI, SOCS1, FECH, TBC1D13, MYRFL, CHMP7, GLB1, CNNM2, PDE7A, CLIP2, GMDS, PAIP2B, ATIC, WDR91, BCAS1, CCNE2, SNX20, PUS1, SESTD1, GLCCI1, TMEM161B, RERGL, IGF2BP2, RRM1, NEU2, SLC25A29, SLC7A10, CA7, PLK1, SH2D3C, ULK2, GPR183, ASCL2, ABHD12B, ARID1A, CHDH, FZR1, PRKAG2, RAP1GDS1, FAR1, MERTK, IL17RA, MGST1, TENM3, WDR26, TRAPPC10, MGRN1, VPS37B, TSHZ3, FBXW7, VIPR1, SLC9A3, TRAF5, FIBIN, MCM5, CYB561, ARHGEF10L, KLF6, COMTD1, UBA6, MAN1A2, CPT1A, PARP1, NCAPG, DUSP10, POMGNT2, LRRC28, GINS3, EIF3H, EMC7, GINS1, ABHD2, MED14, DENND5B, CEMIP, ANO5, ETNK1, PALD1, SNAP91, IL13RA1, HMGA2, SUPT3H, C1GALT1, ZMYND10, CCR7, LYPLAL1, PLXND1, RABGAP1L, ENPP4, MAL2, TRPM6, DARS1, EXOC3L1, EGFL7, IKZF2, TRAP1, SON, GLG1, GTSE1, MCMBP, RHOBTB1, SLC2A9, SH3KBP1, LSM5, LBH, PSME4, PTGER4, BMPR2, SYNJ2, ITGA6, GUCY2C, MAPRE2, KIF13B, DIS3L2, THBS1, SLC9A2, FUNDC1, MANBA, PFKP, SPPL2A, ZNF451, RAD51B, RAPGEF5, AFDN, CACUL1, PIGL, USP12, KIF26A, OLA1, ATP1B3, G6PC1, SLC35F2, SOAT1, SMARCD1, UFL1, SSPN, RPL15, CLCN5, CDC7, SPART, CEBPA, UBN1, BASP1, TRABD, WDR76, S1PR3, L3MBTL3, SLC35B2, DUT, BATF3, MACO1, CHPT1, SLC6A2, HESX1, DLD, CLXN, IKZF4, TMTC4, TUB, ABTB2, RCN1, LPCAT2, RASSF7, ATG4A, HMGCLL1, TOM1L1, CRNKL1, CISH, ICOS, ANKS1A, TXNDC9, SLC27A2, CLIP1, KAT5, XRCC6, SNAPC5, LIMA1, ANKLE1, DHRS11, NIBAN1, PREP, ADAMTS1, RIPK4, CD83, MLEC, IER5L, C11orf16, NFATC1, PSMG4, DDHD1, CHAF1A, SLC30A1, YAP1, GRAMD1C, ZNF592, SDR16C5, MAOB, SYNE2, MFAP3, CDK6, TMEM67, SLCO2B1, KCNMB1, ALDH1A2, ENO2, HSF2, HS3ST1, GRAMD2B, MTMR14, CCT2, PIP4K2A, DAPP1, PTGDR, MAVS, PRDM16, COQ3, DOK4, SPTBN1, SLCO2A1, SCARB1, C15orf61, TASOR2, IRF2, LMCD1, SESN1, KCNK5, ACSL3, DUSP19, SLC66A2, NSD1, DONSON, STEAP4, GEMIN2, LRP12, SUN2, PLCH2, PHAF1, STC2, ASPM, WFDC2, DSP, ADAMTS14, CTSB, HEY2, WDR82, SRF, PHKA2, EFCAB14, APOB, NFIB, KLHL24, MTUS1, FAM149A, ABCD3, FAM110C, LFNG, SPIC, UTP20, CTC1, TPRKB, AGA, ABHD3, SAT1, GDPD5, RAB11FIP5, RNF19B, PTER, ACER1, TESK1, DZIP1, MSH6, TMED5, TNN, ALG12, RERE, LPCAT3, PIK3R1, ETAA1, FAT1, ACTL6A, RNLS, GATA4, MYC, HNF1A, TRIM71, ACSBG1, DSG2, HYCC1, MEIS1, NBR1, CSNK1A1, OAT, HEPACAM2, SLC30A10, GLDC, FZD3, EEPD1, GOLGA4, MYO19, NFIA, PACSIN1, MRPL23, SPATA13, ATG7, HHEX, ATP8B4, CSRP2, GUCA2B, ENPEP, PHLDB2, PCMT1, DNLZ, RAB43, MOB3C, RGS9, HSPA13, MECOM, SLC25A16, GSTA2, MDH2, HSBP1, SORD, C6orf89, CDH23, R3HCC1L, IRF5, ARHGAP32, SEPTIN11, BCO1, TINAGL1, ZFPM1, MRPL57, GAS1, PCDH18, ZNF608, TBC1D12, EZR, MRPS6, ZNF385B, RFFL, TPD52, AMMECR1, SLC6A19, TMSB15B, ST8SIA1, RAI1, PTP4A3, FAM107B, FZD5, ZP4, LIPG, LGALS3, SCNN1A, TEF, PIK3CD, UBE3D, PLB1, SMAD3, FGFBP1, MCM10, EXOG, INPP4A, ADD1, ALDH2, BIRC2, SFT2D3, AHCYL1, PLBD1, HEXA, NRARP, MAFB, ETS2, RASA3, SLC30A4, MEIG1, SLC7A6, DNAJC3, TM4SF4, RPP30, ELOVL7, BCKDHB, PCNA, FOXO1, ETNPPL, FAM43A, UST, ZCCHC14, MTR, CCNA1, CYSTM1, PLD1, ABCB7, MATCAP2, AP3D1, NAAA, FOXP1, STXBP6, DCUN1D1, SOX9, TRIB2, MKI67, FAAH2, WDR1, GADD45G, LAMP1, PGAP1, ALKBH4, ENPP6, RCBTB1, MOXD1, PPID, EXOC6B, LPGAT1, ZMAT3, VOPP1, TMEM65, FAM3C, UBE2E1, CRPPA, ATP1B1, CCNI2, VMP1, DAPK1, CCDC14, HLX, CYB5A, ABCG8, FUBP1, EREG, THOC1, FYN, NDUFB2, OGFOD1, PFN2, FAR2, ADI1, PSMG2, SLC15A1, MAST2, TRAK1, CITED2, DDIT4, SMAD5, ANKH, NUCB2, RP2, MGAT5, ABITRAM, BCAR1, ENPP3, CASK, CDC23, SRBD1, FABP7, L2HGDH, CTR9, ASTE1, RASGEF1B, TMEM135, SLC6A4, DUSP3, SORL1, STXBP1, CEP89, SEC24C, KLHL14, CCK, IGF2BP3, TMPRSS2, EPB41L5, FAN1, OMA1, NBEAL1, RBMS1, B4GALT1, MYL12A, PIK3R5, PTPRJ, TSC22D1, MEP1B, FIGNL1, GPHRA, WWC2, ADD3, C3orf70, HDAC10, SLC25A1, PLEKHB1, ATP5MC3, TGFB3, SLC16A10, FUT9, PLA2R1, SGO1, CCN2, CCSER1, NMT2, GRB2, MGAT4C, VCAM1, ZHX2, XYLB, HIPK1, TOR3A, P3H3, PRKAB2, POLR2L, FAM20A, DENND2A, PLIN2, CYBB, ZFC3H1, IL22RA1, CDK1, ARID3A, CDCA7, TNIP2, HS6ST1, MCM3, KARS1, EDEM1, LYRM4, RCAN1, ARF1, SAR1B, NR3C1, CHSY1, LANCL2, FLI1, TPP2, ABCC2, ORC4, ARHGAP42, AACS, SDSL, PTPRR, SEC31B, NEURL1, POLA2, SLC2A2, HGS, CMTM3, CHST2, GGH, DCAF6, KRIT1, MAPK13, TADA2A, ACO1, LRTM2, PIGR, GCAT, PLA2G1B, CLIC4, EDA, MYB, MELTF, SEC14L5, METTL27, SOX4, ABTB1, BCAS3, FANCL, MAMDC4, FRMD1, STAMBP, ARL6IP5, HNF4A, NOL7, INSIG1, PELI2, PTDSS1, ZDHHC9, YPEL1, SEL1L3, CHRAC1, SHKBP1, PAK4, RBM38, PTPRK, CDX1, CHURC1, FMN1, EMP1, TLCD4, TET1

Column: mmc2.xlsx-Table_S8-Unnamed_7
Genes (1144): DLGAP2, MCU, FUBP3, GAD2, TRABD2B, PAX2, ARHGEF6, GATAD2B, CCN2, AMPH, NTRK3, GTF2I, TASOR, ANGPT2, GRIK3, CTNNBL1, CAPN6, ARHGAP31, ITCH, FARS2, PHACTR1, SULT1E1, TLR7, ATP1B1, MED14, PCBD2, RIMS2, MAP3K15, GCC1, LPIN1, FOXL1, FGF14, ARHGEF3, SPC25, PTPN3, RBMS1, PROKR1, LDLRAD3, CEND1, LRPAP1, FOXJ3, FCHSD2, RGS4, SLC8A3, CDH7, MPHOSPH9, RGS17, BCHE, IFI27L2, CTTNBP2, SF3A3, AIRIM, FBRSL1, PRLHR, SMAD5, TBC1D1, KCNK2, ELMO1, AGBL1, P2RY8, SYCP2L, XG, SLC9A3, CAVIN3, GP5, USH2A, ADCYAP1R1, CLMN, DARS2, RABL6, TAFA5, PPIF, RNF150, SHISA6, TMEM177, ZMIZ2, MEF2D, KCND2, ZFP36L1, BCLAF3, CAMK1D, CMTM7, TSPAN7, PRKAR1B, CRB2, MYL1, PHF20, IL1RAPL1, RHBDL1, TRIM2, ADAMTS7, AXIN1, ST6GAL1, EDAR, RNASE6, CRACDL, FHL2, IGLL1, JAM3, CCDC9, KIFBP, MSN, CER1, CIMAP3, XIRP1, CHRM3, TADA1, ENTREP2, BDKRB1, OLFM4, PAK6, SASH1, LRP8, MAST4, BCAR3, DDX60, MTPN, SLC1A2, SLC9A2, STARD13, GPX8, RMDN2, GBF1, XYLT1, ADAP1, THEMIS, MBOAT2, GPR183, PTPN12, SART3, SNTG1, BMX, HADH, C6orf120, PSMD14, SLCO2A1, IPCEF1, AGTRAP, TBC1D32, ANTXRL, TMEM252, KLHL27, PRKCE, FRMD4A, TAGAP, BICD2, CCN4, PEX7, BPGM, SLC41A1, CDH23, ATP6V0D2, LIMD1, USP35, KCNIP4, GPATCH2L, KREMEN1, RASSF6, PIK3C2A, PFDN5, ABI3BP, PRPF18, HBS1L, DMD, GSN, SV2A, ELOVL4, SHISA9, PHF21A, SH3KBP1, CSRNP3, CDKAL1, IBA57, C8B, SEC24C, DIP2C, BROX, DIAPH2, ZMYM3, DNAJC15, TMEM121, TSHZ3, IGF2BP3, RNF166, TGFBR2, ANKRD28, SCAMP1, CLTCL1, THSD7B, SYT13, SAMD9L, PDE8A, TBC1D5, ARHGAP5, KDM2A, EML1, PARD3, FOXI3, ZNF423, ZMYND11, BARD1, PAPSS1, TULP4, PHTF2, MAD1L1, MANEAL, ADD1, EDEM2, KCNMB4, TXK, FLI1, CTNNB1, TMPRSS7, INHBA, CASP7, MCF2L2, ATOX1, HSD3B1, ABCA4, MPPED2, TIMP3, TMTC4, ZFPM2, NDST4, RASD2, AKT3, AK8, KMT2E, NRXN3, PDGFRA, KCTD12, GK5, EGR1, SPRY1, CNGB3, TEC, PLEKHN1, EPHA5, TPH2, VPS45, TNFRSF21, CCDC78, SPAG1, GPCPD1, GAS6, CALCA, C3orf70, COL20A1, INSC, ACTN1, CHST1, TMEM18, GPR34, DKK4, CASZ1, HSPA13, AKR1B10, KCTD4, VAMP4, RPL36AL, KIF26A, MRPL32, MYOM2, ACTN2, RGS22, B3GAT2, BAIAP2L1, ATXN10, PCYT1A, SOX5, SPATA16, GPC5, SAMD7, TRAF4, PAPLN, NKX6-2, RAC2, RERGL, ARID5A, LARP1B, DNTT, SLC44A3, CIAO2A, DMTF1, PTGER4, TARS1, MIPOL1, REC114, RTTN, SLC39A12, PLA2G6, RAB19, PTPRE, PKDREJ, MAN1B1, ACKR5, WWC1, HECTD3, SOCS5, EYA2, XK, DSCAML1, FEZF1, RBM6, HTR1E, ABCB5, NEK7, BEND3, BRWD1, PDE3B, ACAN, MYO3A, PARVB, DUSP7, TIMMDC1, PGR, ARPC3, PTX3, IMPG1, TRMT5, SPRED2, LDB3, CCDC90B, ST3GAL4, ERC1, SPMIP4, MAB21L2, HSPBAP1, BRWD3, ZYX, PTGR3, RBM33, PHF14, COL5A1, ANK2, ICOS, ENPP4, GRAMD1C, NUP42, ALDH1A3, GORASP1, RAP1GAP2, DISC1, REEP2, LIMCH1, FGF2, NCKAP5, DIXDC1, LRIG1, MSRB3, PTK2, DOCK3, NALCN, SEC61G, TMEM151B, DECR1, SV2B, LRFN5, PDGFC, CCDC167, PKHD1, CST7, SYNE2, ASMT, GSAP, STAT1, ZNF648, GPM6B, RBM46, GFOD1, MINDY4, MBP, KLC1, CIP2A, CDKL5, TRAF3IP3, CHN2, EPB41L3, EPHB2, ERI1, ASXL2, PPM1B, FRMPD3, ATF6, OLIG3, SAMD3, TSPAN3, FNBP1, IL1RAPL2, LRRN3, MAPKBP1, WSCD1, TUBGCP4, JPH3, ASB13, NLGN1, HERC1, PTGFRN, PPP1R9A, SH3BP5, KCNMB1, PDZRN3, CTNNAL1, CFAP206, FAT1, PTPN13, SULT6B1, ZFP36L2, DAPK2, GNAO1, SLC7A13, MSS51, THAP8, TNNT2, ARFGEF2, CRBN, PHF3, OPRK1, DGAT2, ARTN, MYL4, SNAPC3, NDUFV3, RGS1, SLC1A4, VIPR1, MMP7, RIC8A, TMEM254, ITPK1, CNR2, GRIN2A, CCDC166, PLEKHB1, TOP1MT, KCNMA1, CRY2, PTPRS, GGH, ATP5PF, GTF2H1, MYO7A, RIPK1, ADAM17, SPTBN5, RYR1, TRAF7, ACSM5, OXR1, PTPRO, MRPS5, MSLN, BACH2, LTA4H, CLCC1, RUNX2, SLC39A11, COL4A6, CYTH4, FRMPD2, USP1, LEMD3, TMTC2, MGMT, ASAH2, NKIRAS2, PIRT, NCOA1, NPSR1, FSAF1, SLITRK2, SLC38A11, TCP11, SLC1A6, METTL5, FOXP2, HECW1, MRPS28, TBC1D9, PPTC7, MDFIC2, SYT12, SVIL, FRMPD4, PLEKHG1, EIF6, CYP7B1, GRHL2, RBL1, MTHFD1L, ADD3, OPN4, TSPAN12, RNF6, RUNX3, INSM1, PDGFD, ETS2, GPI, CPZ, FANCF, KCNC4, FAM135A, BRSK1, TUT4, IL12RB1, MND1, ST8SIA5, PITPNA, ETS1, E2F7, TPK1, PTBP3, RPTOR, HS6ST2, MGP, AP2A2, FAM124B, NCOA2, NT5DC2, CTAGE1, PTP4A3, THSD1, TMEM215, EFNA5, TMEM132D, NDP, ADCY1, UBAP1, CTNNA2, KIAA1217, C18orf63, ESR1, PXYLP1, COP1, NR3C2, HEBP1, BCL11A, ZNF385B, ARL4A, ENDOD1, VPS13C, DAD1, IL22RA2, MAP1A, CCDC3, KNSTRN, CFAP73, NEK2, TRIM59, POU6F2, NTNG1, SSC4D, DHX57, SLC25A26, INPP4B, PALM2AKAP2, DGCR6, MAOB, ZHX1, LCP2, KLHL29, MAP9, COX18, CAMKV, MAP7D2, NKTR, LAMA2, TEF, ADI1, DSCAM, MAN2B2, TUBE1, MYLK, SYBU, RPL9, SMAD7, PTCH2, KITLG, KCNH5, N4BP2L1, SLC35F3, ASCC3, LARGE1, SLC5A7, LPCAT2, SCHIP1, TOX2, PLXNA4, PCGF3, EPS8, SCGN, TMEM130, C4A, GAS7, GREB1L, SPATA13, OTOL1, FAT3, NFASC, ZFYVE21, B4GALT3, UFM1, RAG2, SAG, CMYA5, GRIA1, MRPS34, ORAI1, DNAAF4, ZDHHC2, SRFBP1, BPIFB3, BBS10, DCX, GPR20, NOX3, FECH, ELK3, PHACTR2, TSNARE1, ZNF469, PWP1, UTS2R, TSPAN18, DACH2, DIP2A, KLHL9, GALNT9, GPR26, SEPTIN6, ISLR2, SPINK5, IL20RA, SLC13A2, ISL2, CD247, GPR39, TBC1D9B, ERH, PFKL, CLK4, NSD3, UCP3, PDILT, ASZ1, PTPRT, F3, UBE2E1, RPS6KA2, MCHR2, CHMP6, CD40LG, CD151, KCNC2, BRS3, CMIP, ANO1, DISP3, SLC35E3, KCNK15, CDKN1B, FER1L6, PEX5, SYNE3, PLXNB3, MRPL23, PRR5, P2RY10, SLAIN1, GNAZ, MRAS, EPHA6, MYZAP, ACBD6, KMT5B, DNAH5, UBXN2B, P3H2, PTGS2, NTN4, CCR5, GLCCI1, CEP164, VANGL1, DCTN2, TMEM14A, ETV4, PECAM1, PCCA, HS2ST1, TRAPPC2, ZNRF2, RCAN2, ICE2, SAT1, PTPRR, SLC35F1, RELN, AMY2A, SGSM3, USP44, SNX20, CD226, INPP5D, TSPAN14, ABTB3, CLIC4, SRP54, ENDOU, COL26A1, CDH22, ANAPC10, SNX33, HMGB3, GLRX, IL17REL, HMX1, KCNJ8, ALK, DHRSX, CFAP77, IQGAP3, GREM2, ZDHHC13, PITX2, XPO7, SNTA1, HPS6, BTBD6, ADGRL4, IL7R, GUCY2C, NR3C1, LCP1, HCRTR2, CFH, NAA80, COL1A2, KIF13A, NPNT, CAVIN4, PSD2, MYBPC1, GABBR2, TMEM26, ACSL4, KMT2A, SHOC2, APBA1, SACS, GZF1, B3GNT9, SLA, NEK11, CHD2, GART, NEFL, CREBL2, SOX21, TLN2, TBXAS1, NRXN1, TEDC1, PLEKHG3, APOBEC2, LRTM2, JAG1, GPHRA, KCNK17, TENM4, BICRAL, SERTM1, PBX3, GPD1, ASB2, THAP5, PDE4D, ACVR2B, CD99, CACNA2D4, GRIP1, BICDL1, FBN3, SEC22A, PEX2, AFF2, GMDS, ATP2B2, COLEC12, CKAP4, MAP3K8, SEMA6D, ELN, CSPG4, ANKRD33B, SLC4A4, CAND1, OTC, HDAC9, WWOX, STEAP4, GGACT, KLF7, SPAG9, RAPGEF6, NRK, IRX6, GPRIN3, ERCC5, APAF1, EMCN, CHRNA7, DCSTAMP, DUSP6, FAR1, ARHGAP24, SSTR5, ADAM22, TXNL4A, TMEM132C, CYP2W1, LHX2, MDGA1, ASPH, PLCB1, PARP16, PCLO, RAB3GAP2, SLC23A2, DNAJC3, BANP, LCLAT1, SORCS3, SLC4A7, NT5DC3, PKDCC, CNTN2, MAN1C1, RPH3AL, SPTLC3, FNDC3B, PHLDB2, INPP1, NAV2, GABRG3, PRDM16, TTN, PCDH7, BCDIN3D, RBFOX1, TMEM135, ATP9B, PRMT1, DNAJC10, NOXA1, SERINC5, CALB1, MAP2K6, MMP10, FRMD4B, NAT8, MTSS1, RIN3, PARP12, LRRC32, TRIM66, CARMIL3, SERPINA10, LANCL1, ZNF804B, LRRC4C, FAM13A, SH3GL2, NRBF2, NOBOX, UGP2, UNC5B, RNF38, SKAP1, KCNK13, TENM3, DNA2, OIP5, LRRC3B, COL9A1, TWF2, LAMA5, IDI2, TMEM47, RHOBTB2, CDC42SE2, MAGI2, SLC18A2, THADA, PRKG1, CAP2, ACACB, PTPRK, GBE1, NPBWR2, GDF10, FAM120A, EMC2, SLC8A1, PLA2G15, HTRA3, FGFR2, MAOA, ZP3, EXOC2, MCRS1, SLC12A1, PIM3, KHDRBS2, ZNF516, LHCGR, TNFSF8, MYO9B, RIPOR2, PCDH15, CEP350, TIMCC, PSKH1, FABP1, KMO, VPS26A, LRRC75A, POLR2I, RAMP3, MTR, PSD3, BRD2, GRID2IP, SYT4, SMC6, ESF1, C8orf88, WLS, CYP26B1, RCN1, ZAR1, LSAMP, ATP8A2, EGF, LMO7, CDH5, GLRA2, FBXO33, MOSPD1, NELL2, SLC2A10, GPC4, EML4, GREB1, PRODH, PPIL2, USP47, QRFPR, MAFA, RFTN1, KLHL25, TRAPPC9, DENND1B, MVB12B, LRRC1, IGSF11, PYGO1, SPECC1L, PDE1C, UBE2R2, VGLL3, MOB2, DLC1, SAMD12, PRKCQ, CEBPG, CCDC85A, IP6K1, COMMD10, ANAPC11, HYDIN, ARIH1, TSPAN4, RPS23, ASIC2, TERT, POMC, EML6, HAGH, BASP1, NCAM2, BMPER, CACNB2, PLEKHO1, CLCF1, CRIM1, KLHDC2, PLEKHA2, CEBPZ, NFATC1, ALX4, ST8SIA1, MBD5, PLA2G4F, DYRK1A, FBH1, SPSB1, CNOT6, CDK13, LGMN, MSC, TGFB3, UST, FDX1, TTC14, KIF16B, NDRG3, SLC25A24, SOST, SERPINB6, MTA1, CDC50A, NALF2, SYT2, KIRREL3, RBM47, ALDH9A1, ACOX3, NMRK1, TDG, NUDT4, KCNJ11, TUSC2, XKR8, LPIN2, GMIP, NWD2, TMA16, ANKRD54, BOK, GJC3, SHPRH, RAI1, MTPAP, DCPS, RPEL1, MRPS35, MARK3, TMEM131L, THRB, FOLH1, DOC2B, SMAD2, NEUROD6, SPRY2, RAB21, CCDC122, NOTCH2, MYH10, ADGRL3, ZDHHC20, INTS9, ULK1, SORCS1, PRKX, MTRF1L, CHGA, ERBB4, GHITM, SACK1B, GRIP2, GRM7, KCNU1, ZDHHC23, LIN54, LRBA, MIIP, SLC10A7, JMY, MEP1B, ISOC1, TNFAIP3, RADX, BBX, PRIMA1, LDLRAD1, COL17A1, SOX8, SCN5A, FSTL4, LRRC72, GLS2, VWA3B, IMPACT, NXPH2, MAVS, URB2, SAMD14, TET2, EBF1, CTCF, ESRRG, GIP, FNDC3A, SMARCA2, ZC3H11D, S100A11, CXCL14, NEDD4L, KIAA0040, MAFG, GPC3, STXBP6, SEMA6A, CDK14, SESTD1, ARID2, FOXK1, TIMD4, OBSCN, H1-8, AKT1, TTC7A, TRPA1, CAPN5, CDC14A, OTOP3, ITGA11, IL17RA, ARID1B, KIDINS220, RORA, CTDP1, STIM2, TAF4B, NEXMIF, AVPR1A, AFAP1L2, TBC1D4, C11orf91, TBCEL, AMN, ZFAND3
